Source: Rummagene, which extracts columns of genes from supplementary tables. Genes are given as human symbols even where the study used another organism, and not in the table's order.

Genes (29): ANKRD28, CD27, CD79A, DERL3, DNAAF1, FCRL5, FKBP11, FKBP2, H1-10, HERPUD1, HSP90B1, IGLL5, ISG20, ITM2C, JCHAIN, JSRP1, MZB1, PIM2, POU2AF1, PRDX4, SDF2L1, SEC11C, SPCS2, SPCS3, SSR4, TENT5C, TNFRSF17, UBE2J1, XBP1
Column: 41421_2021_271_MOESM18_ESM.xlsx-Table_S5-15-Marker_genes_of_CLUSTER_14_of_the_human_PDAC_single_cell_RNA_sequencing
Caption: B cell, T cell, fibroblast, and monocyte/macrophage (Fig. 1d; Supplementary Fig. S3 and Table **S5**)  Table S5

Genes (72): BTG1, CALM1, CCL4, CCL4L2, CCL5, CD2, CD3D, CD3E, CD52, CD69, CLEC2B, CREM, CRIP1, CST7, CXCR4, CYCS, DDX24, DNAJA1, DNAJB1, DNAJB6, DUSP2, DUSP4, EIF1, ELF1, FAM177A1, GZMA, H3-3B, HSP90AA1, HSP90AB1, HSPA1A, HSPA1B, HSPA6, HSPA8, HSPD1, HSPE1, HSPH1, ID2, IL7R, JUNB, KLRB1, LEPROTL1, MT1E, MT1F, MT1G, MT1X, MT2A, NFKBIA, PMAIP1, PPP1R15A, PPP2R5C, PTMA, PTPRC, RGCC, RGS1, RPL21, RPS15A, RPS26, RPS27, RPS29, SAMSN1, SELENOK, SRGN, SRSF7, TNFAIP3, TSC22D3, UBB, UBC, YPEL5, ZFAND2A, ZFP36, ZFP36L2, ZNF331
Column: 41421_2021_271_MOESM18_ESM.xlsx-Table_S5-16-Marker_genes_of_CLUSTER_15_of_the_human_PDAC_single_cell_RNA_sequencing
Caption: B cell, T cell, fibroblast, and monocyte/macrophage (Fig. 1d; Supplementary Fig. S3 and Table **S5**)  Table S5

Genes (108): ABCC8, ADCYAP1, ALCAM, APLP1, ASB9, BEX1, BEX2, BTG3, CACNA1A, CADM1, CD99, CHGA, CHGB, CIRBP, CMTM8, CPE, CPLX2, CRYBA2, DEPP1, DHRS2, DLK1, DNAJC12, DUSP26, EEF1A2, EGR4, EIF4A2, ELAPOR1, ELAVL4, ERO1B, ERRFI1, FFAR1, FKBP2, FXYD2, G6PC2, GAD2, GJD2, GNAS, HADH, IAPP, IDS, IFI6, INS, INSM1, KCNK16, MAN1A1, MAP1B, MEIS2, MLXIPL, MRLN, MT-ND1, MT-ND2, MT-ND3, MT1X, NENF, NEUROD1, NKX2-2, NLRP1, NOVA1, NPDC1, NPTX2, NPW, OTULINL, PAM, PARVB, PAX6, PCP4, PCSK1, PCSK1N, PCSK2, PEMT, PFKFB2, PFN2, PLAGL1, PPP1R1A, PPY, PTPRN, QPCT, RASD1, RBP4, RHOBTB3, SAMD11, SCG2, SCG3, SCG5, SCGB2A1, SCGN, SEC11C, SEZ6L2, SHISAL2B, SLC30A8, SLC7A8, SNAP25, SNRPN, SST, STMN2, STX1A, SVIP, SYP, SYT13, SYT4, SYT7, TCEAL2, TMOD1, TPD52, TTR, TUBA1A, UCHL1, VAMP2
Column: 41421_2021_271_MOESM18_ESM.xlsx-Table_S5-17-Marker_genes_of_CLUSTER_16_of_the_human_PDAC_single_cell_RNA_sequencing
Caption: B cell, T cell, fibroblast, and monocyte/macrophage (Fig. 1d; Supplementary Fig. S3 and Table **S5**)  Table S5

Genes (79): ADRB2, ALAS1, ALOX5AP, ANXA1, AREG, ARHGDIB, BHLHE40, CAPG, CD37, CD44, CD63, CD69, CD83, CD9, CKLF, CPA3, CPM, CREM, CTSG, DNAJA1, EMP3, FAU, FCER1A, FCER1G, FOXP1, FTH1, FXYD5, GATA2, GLUL, GPR65, H3-3B, HDC, HPGD, HPGDS, HSPA1A, HSPA1B, HSPE1, ID2, IL33R, JUN, KIT, LAPTM4A, LMNA, LMO4, LTC4S, MAOB, MS4A2, MT-ND2, NFKBIA, NSMCE1, PFDN5, PLIN2, POLR1F, PPP1R15A, PTMA, RAC2, RGS1, RGS13, RGS2, RHEX, RPL21, RPL23, RPL34, RPL35A, RPL36AL, S100A4, SAMSN1, SELENOK, SLC18A2, SLC26A2, SOCS1, SRGN, TNFAIP3, TPSAB1, TPSB2, TSC22D3, UBB, VIM, VWA5A
Column: 41421_2021_271_MOESM18_ESM.xlsx-Table_S5-18-Marker_genes_of_CLUSTER_17_of_the_human_PDAC_single_cell_RNA_sequencing
Caption: B cell, T cell, fibroblast, and monocyte/macrophage (Fig. 1d; Supplementary Fig. S3 and Table **S5**)  Table S5

Genes (410): A2M, ABCC9, ABL2, ACKR1, ACVRL1, ADAM15, ADAMTS1, ADAMTS4, ADAMTS9, ADCY4, ADGRF5, ADGRL4, ADIRF, ADM5, APLNR, APOLD1, APP, AQP1, ARHGAP29, ARID5B, ARL2, ASPN, ATP1B3, AVPR1A, BAG3, BCAM, BEX3, BGN, BHLHE40, BMPR2, BRD2, BRK1, BST2, C11orf96, C12orf57, C1R, C1S, C1orf54, CALCRL, CALD1, CALM1, CAMTA1, CARHSP1, CAV1, CAVIN1, CAVIN2, CAVIN3, CCDC85B, CCL14, CD151, CD200, CD320, CD34, CD36, CD59, CD81, CD9, CD93, CD99, CDC37, CDC42EP3, CDH5, CDKN1A, CEBPD, CEMIP2, CFAP20, CFH, CHSY1, CLDN5, CLEC14A, CLIC4, CMIP, CNN3, COL15A1, COL18A1, COL4A1, COL4A2, COL6A2, COLEC11, COX4I2, COX7A1, COXFA4L2, CPE, CRIP1, CRIP2, CRISPLD2, CSRP2, CTNNB1, CYB5R3, CYGB, CYYR1, DDIT4, DDX21, DEPP1, DIPK2B, DLC1, DNAJA1, DNAJB1, DOCK9, DPYSL2, DUSP23, DUSP6, DYNLL1, EBF1, ECE1, ECSCR, EDNRB, EFNA1, EFNB2, EGFL7, EGR1, EHD2, EHD4, EID1, EIF4A1, ELK3, EMCN, EMP1, EMP2, ENG, EPAS1, EPHX1, EPS8, ESAM, ETS1, ETS2, EVA1B, F2RL3, FABP4, FABP5, FAM107A, FAM110D, FAM13C, FAM162B, FAM167B, FAM241A, FAM43A, FCN3, FKBP1A, FLOT1, FLT1, FOS, FOSB, FOSL2, FRZB, FSCN1, FXYD6, GABARAPL2, GADD45B, GARRE1, GAS6, GASK1B, GGT5, GJA1, GJA4, GNAI2, GNG11, GPR146, GPR4, GPX3, GRB10, GSN, GUK1, GYPC, H1-10, H2AZ1, H3-3B, HBEGF, HEG1, HES1, HES4, HEXIM1, HIF1A, HIGD1B, HLA-E, HOPX, HSPA1A, HSPA1B, HSPB1, HSPG2, HTRA1, HYAL2, ICAM1, ICAM2, ID1, ID3, IER2, IFI27, IFITM1, IFITM2, IFITM3, IFRD1, IGFBP2, IGFBP4, IGFBP5, IGFBP7, IL3RA, IL6ST, INHBB, INSR, INTS6, IRF1, ITGA1, ITGA5, ITGB1, ITPRIP, JAG1, JAM2, JUN, JUNB, JUND, KANK3, KCNE4, KCNJ8, KDM6B, KDR, KLF2, KLF4, KLF9, KTN1, LAMA4, LAP3, LDB2, LHFPL6, LIMS2, LMNA, LMO2, LRRC32, LUZP1, MALL, MAP1B, MARCKSL1, MCAM, MEF2C, MFGE8, MGLL, MGP, MIDN, MMRN2, MORF4L1, MRPL33, MRTFB, MSN, MT1A, MT1M, MT2A, MTUS1, MYCT1, MYH9, MYL9, MYLIP, MYLK, MYO1B, NAA38, NDRG1, NDUFB1, NEDD9, NEURL1B, NFIA, NFIB, NFKBIA, NHERF2, NID1, NOTCH3, NOTCH4, NPDC1, NR2F2, NR4A1, NRP1, OAZ2, P2RY6, PCDH17, PDGFRB, PDK4, PDLIM1, PECAM1, PGF, PHLDA1, PIK3C2A, PIK3R3, PITPNC1, PKIG, PLAC9, PLCG2, PLK2, PLPP1, PLPP3, PLVAP, PLXND1, PNP, PODXL, PPP1R14A, PPP1R15A, PRMT1, PRSS23, PTEN, PTMA, PTMS, PTP4A3, PTPN12, PTPRB, PTPRG, RAB13, RAMP2, RAMP3, RASD1, RBMS1, RBP7, RBPMS, RDX, RGCC, RGS16, RGS5, RHOA, RHOB, RHOC, RNASE1, RND1, RNF145, RPL17, RPS26, RPS28, RSU1, S1PR1, SASH1, SEC14L1, SELENOM, SELENOW, SEPTIN4, SERPINE1, SERPINF1, SERPING1, SERPINH1, SERTAD1, SGK1, SLC2A3, SLC38A2, SLCO2A1, SMOC2, SNCG, SNX3, SOCS2, SOCS3, SOD3, SOX17, SOX18, SOX4, SOX7, SPARC, SPARCL1, SPRY1, SPTBN1, SQSTM1, SRP14, STAT3, STC1, STEAP4, STOM, SWAP70, SYNPO, SYNPO2, TACC1, TAGLN2, TCEAL9, TCF4, TCIM, TFPI, TGFBR2, TGFBR3, TGM2, THBD, THBS4, THSD7A, TIE1, TIMP1, TIMP3, TINAGL1, TJP1, TM4SF1, TM4SF18, TMEM107, TMEM204, TMEM255B, TMEM88, TMSB10, TMTC1, TNS2, TPM4, TPPP3, TRA2B, TRIB1, TSC22D1, TSHZ2, TSPAN4, TUBA1A, UGCG, UPP1, VAMP5, VIM, VWA1, VWF, WWTR1, YAF2, YBX3, YWHAE, YWHAH, ZEB1, ZFAND5, ZFP36, ZFP36L1
Column: 41421_2021_271_MOESM18_ESM.xlsx-Table_S5-19-Marker_genes_of_CLUSTER_18_of_the_human_PDAC_single_cell_RNA_sequencing
Caption: B cell, T cell, fibroblast, and monocyte/macrophage (Fig. 1d; Supplementary Fig. S3 and Table **S5**)  Table S5

Genes (335): ACTG1, ADH5, AGR2, AK2, AKR1C2, AKR1C3, ALKBH7, ANAPC11, ANP32B, AP1S1, AP2M1, APEX1, APRT, ARMCX6, ARPC3, ARPC5, ATP5F1B, ATP5F1C, ATP5F1D, ATP5F1E, ATP5MC2, ATP5MC3, ATP5MG, ATP5MJ, ATP5PB, ATP5PF, AURKAIP1, BAG1, BEX3, BRK1, BTF3, BZW1, BZW2, C19orf33, C19orf53, CACYBP, CAMK2N1, CAPNS2, CCT2, CCT3, CCT5, CCT6A, CCT8, CD24, CDC42, CEBPD, CHCHD2, CKS1B, CNBP, COPZ1, COX4I1, COX5A, COX6B1, COX7B, COX8A, CRH, CSDE1, CSTB, CYB5A, DBI, DCXR, DDT, DHRS2, DMKN, DUSP23, DYNLL1, EFHD2, EI24, EIF2S2, EIF3E, EIF3G, EIF3H, EIF3K, EIF4EBP1, EIF4G2, EIF5, EIF6, ELOB, ENO1, ENSA, FAAP20, FABP5, FAM162A, FBL, FBP1, FDFT1, FDPS, FKBP4, FOXQ1, FTH1, FXYD3, GAPDH, GATA3, GCLC, GDI2, GGCT, GIPC1, GLO1, GLTP, GNAS, GNG5, GNL3, GPX2, GPX4, GSTP1, H2AJ, H2AZ1, H3-3A, HDGF, HEBP2, HINT1, HMGA1, HMGB1, HMGB3, HMGN1, HNRNPA3, HNRNPC, HNRNPD, HNRNPR, HNRNPU, HPGD, HSBP1, HSP90AA1, HSP90AB1, HSPB1, HSPD1, HSPE1, ID1, ILF2, JPT1, JTB, KLF5, KRT10, KRT13, KRT19, KRT20, KRT5, KRT7, KRT8, LAMTOR2, LAMTOR5, LDHA, LDHB, LSM3, LSM4, LSM5, LSM7, LTAP1, MARCKS, MCTS1, MDK, METTL26, METTL5, MGST1, MICOS13, MIF, MRPL14, MRPL51, MRPL9, MRPS12, MRPS15, MRPS21, MRPS26, MSMB, MYL12B, MYL6, MZT2A, MZT2B, NAA50, NACA, NBDY, NDUFA12, NDUFB11, NDUFB7, NDUFS5, NDUFS6, NEDD8, NIFK, NPM1, NUCKS1, NUCLEOLIN, OCIAD2, PA2G4, PABPC1, PAFAH1B3, PARK7, PDCD5, PDCD6, PDLIM1, PEBP1, PERP, PFN2, PGK1, PGLS, PHB1, PIR, PKM, POLD2, POLR1D, POMP, PPARG, PPDPF, PPIA, PPP1R14B, PRDX1, PRDX2, PRDX5, PRDX6, PRELID1, PRMT1, PSMA3, PSMA7, PSMB1, PSMB4, PSMB5, PSMC1, PSMD2, PSMD4, PSMD7, PSMD8, PTGES3, PTTG1, RAB13, RAB25, RAB2A, RAC1, RAN, RBM8A, RNF7, RPL10, RPL10A, RPL13, RPL14, RPL15, RPL18, RPL18A, RPL19, RPL22, RPL24, RPL28, RPL29, RPL30, RPL4, RPL5, RPL6, RPL7A, RPL8, RPLP0, RPLP1, RPS11, RPS16, RPS18, RPS19, RPS2, RPS27A, RPS3, RPS3A, RPS4X, RPS5, RPS7, RPS8, RPS9, RPSA, RTRAF, S100A11, S100A2, S100A6, S100P, SAP18, SELENOW, SEM1, SEPTIN7, SERBP1, SERINC2, SET, SF3B1, SFN, SFPQ, SIVA1, SKAP2, SLC25A3, SLC25A5, SLC25A6, SNRPD2, SNRPE, SNRPF, SNRPN, SNX6, SPCS1, SRM, SRP9, SRPK1, SSB, SSR4, STIP1, STMN1, TALDO1, TAX1BP1, TBX3, TCEAL4, TFF3, TIMM13, TIPRL, TKT, TLE5, TMEM147, TPI1, TPM3, TPT1, TRIM27, TSPO, TSTD1, TUBA1B, TUBA1C, TUBB, TUBB4B, TXN, TXNDC17, UBA52, UBE2C, UBE2E3, UBE2L3, UBE2M, UBE2S, UQCR10, UQCRH, VDAC1, VDAC3, VPS35, WDR83OS, WFDC2, YBX1, YWHAB, YWHAZ, ZC3H15
Column: 41421_2021_271_MOESM18_ESM.xlsx-Table_S5-20-Marker_genes_of_CLUSTER_19_of_the_human_PDAC_single_cell_RNA_sequencing
Caption: B cell, T cell, fibroblast, and monocyte/macrophage (Fig. 1d; Supplementary Fig. S3 and Table **S5**)  Table S5

Genes (134): ABCA8, ADH1B, AEBP1, ALDH1A1, ALDH2, ANXA1, APOD, ASPN, BOC, BTG2, C1R, C1S, C3, C7, CCDC80, CCN1, CCN2, CD302, CEBPB, CFD, CFH, COL14A1, COL6A3, COLEC11, CRISPLD2, CST1, CST3, CSTB, CTRB2, CTSC, CTSK, CXCL12, CXCL14, CXCL2, CYBRD1, CYP1B1, DCN, DNAJB1, DPT, DUSP1, EGR1, EMILIN1, EMP1, ENG, F2R, F3, FBLN1, FBLN2, FBLN5, FGF7, FOS, FOSB, FOXO3, FTL, GADD45A, GAS6, GEM, GGT5, GLUL, GPC3, GPNMB, GSN, HSD11B1, IGFBP4, INMT, ITGBL1, ITM2B, JUN, JUND, KLF6, LAMA2, LAMB1, LGALS3, LRP1, LTBP2, LTBP4, LUM, MCL1, MFAP4, MGP, MMP2, MOXD1, MXRA8, NFKBIA, NPC2, NR2F1, NR4A1, NUPR1, OGN, OMD, PDGFRA, PLTP, PLXDC2, PODN, PRELP, PRSS1, PRSS2, PSAP, PTGDS, RARRES1, REG1A, RGCC, S100A13, SAT1, SCN7A, SCPEP1, SELENOP, SERPINE1, SERPINF1, SERPING1, SFRP2, SFRP4, SLIT2, SOD2, SPRY1, SRPX, SSPN, SVEP1, TGM2, THBS1, THBS4, TIMP1, TIMP2, TMEM176B, TMT1A, TSC22D3, TSHZ2, TXNIP, UBC, VMP1, ZBTB20, ZFP36, ZFP36L1, ZFP36L2
Column: 41421_2021_271_MOESM19_ESM.xlsx-Table_S6-1-Supplementary_Table_6_Marker_genes_of_subclusters_of_CAF
Caption: divided into four subclusters (C0, C3, C4, and C5) (Fig. 2a, b; Supplementary Table **S6**)  Table S6

Genes (151): A2M, ADAMTS1, ADAMTS4, ADCY3, ADGRF5, ADIRF, ADISSP, ANGPT2, APOE, APOLD1, ARHGAP15, ARHGAP29, ARHGDIB, ARHGEF17, ASAH1, AVPR1A, B2M, CALD1, CALM2, CAMK2N1, CAV1, CCDC102B, CCL2, CCL21, CD36, CD44, CD59, CDH6, CHCHD10, CHN1, COL18A1, COL4A1, COL4A2, COLEC11, COX4I2, COXFA4L2, CPE, CPM, CRIP1, CRIP2, CSRP2, CYGB, DDX5, EBF1, ECE1, EDNRB, EHD2, EIF4A1, ENPEP, EPAS1, EPHX1, EPS8, ESAM, FABP4, FABP5, FAM13C, FAM162B, FILIP1L, FRZB, FXYD6, GJA4, GJC1, GMFG, GPX3, GUCY1A2, GUCY1B1, H3-3B, HES4, HIGD1B, HLA-A, HLA-B, HLA-C, HNRNPDL, HNRNPH1, IFITM1, IFITM2, IGFBP2, IGFBP7, INS, ISG15, ISYNA1, ITGA1, ITGA7, ITGB1, JAG1, KCNJ8, KCNK17, KLHL23, LHFPL6, LURAP1L, LZTS1, MAP1B, MCAM, MEF2C, MFGE8, MT1A, MT2A, MTHFD2, MYH9, MYL9, MYO1B, NDRG2, NID1, NOTCH3, NR2F2, OAZ2, OLFML2A, PAG1, PARM1, PDGFA, PDGFRB, PDLIM1, PGF, PHLDA1, PLXDC1, PMEPA1, PPP1CB, PPP1R14A, PRXL2A, PSME1, PTEN, PTMA, PTP4A3, RASD1, RGS5, RNF152, RPL36A, S1PR3, SLC12A2, SLC25A5, SLC38A11, SMOC2, SON, SPARCL1, SPTBN1, STEAP4, STOM, SYNPO2, TACC1, TBX2, TESC, TFPI, THBS4, TINAGL1, TMSB4X, TNFRSF21, TNS1, TPPP3, TXNIP, UACA, ZEB2
Column: 41421_2021_271_MOESM19_ESM.xlsx-Table_S6-2-Marker_genes_of_subclusters_1_of_CAF
Caption: divided into four subclusters (C0, C3, C4, and C5) (Fig. 2a, b; Supplementary Table **S6**)  Table S6

Genes (133): A2M, ACTA2, ACTG2, ADAMTS1, ADIRF, ANAPC16, ARPC1A, BCAM, BTG1, BTG2, C11orf96, C12orf75, C1QTNF1, CALM2, CAMTA1, CAV1, CAV2, CAVIN3, CCDC107, CCDC3, CD151, CD9, CDKN1A, CEBPB, CEBPD, CHURC1, CIRBP, CLU, CNBP, CNN1, COX17, COX5B, COX6A1, COX6C, COX7A1, COXFA4, COXFA4L2, CPM, CRIP1, CRIP2, CRYAB, CSRP1, CSRP2, DEPP1, DSTN, EFHD1, EIF4A2, EPAS1, FHL1, FKBP5, FLNA, FOS, FRZB, FXYD1, GADD45B, GPX3, H3-3B, HES4, HSPB1, ID1, ID3, ID4, IER2, IFITM2, IGFBP5, INS, JUN, JUNB, LBH, LMOD1, LPP, MAP3K20, MAP3K7CL, MCAM, MEF2C, MFGE8, MGST3, MT-CO1, MT-CYB, MT-ND1, MT1A, MT1E, MT1M, MT1X, MT2A, MTHFD2, MYH11, MYL6, MYL9, MYLK, NET1, NOTCH3, NTRK2, NUDT4, OAZ2, PDGFRB, PDK4, PGF, PHLDA2, PLAC9, PLN, PNRC1, PPP1CB, PPP1R12B, PPP1R14A, PRSS1, PTMA, PTP4A3, RASD1, RCAN2, RERGL, RHOB, S100A4, S100A6, SBDS, SGCA, SH3BGRL, SNCG, SOD3, SORBS2, SPARCL1, TAGLN, TINAGL1, TOB1, TPM2, TSC22D1, UQCRB, VAMP2, WFDC1, YBX3, ZBTB16, ZFHX3, ZFP36
Column: 41421_2021_271_MOESM19_ESM.xlsx-Table_S6-3-Marker_genes_of_subclusters_2_of_CAF
Caption: divided into four subclusters (C0, C3, C4, and C5) (Fig. 2a, b; Supplementary Table **S6**)  Table S6

Genes (176): ACTA2, ACTB, ACTG2, ACTN1, ADAM12, AEBP1, ANKH, ANTXR1, ARF4, ARL4C, ASPN, ATP5F1E, BASP1, BGN, C1QTNF3, C5orf46, CALD1, CALU, CCN2, CD55, CD99, CDC42, CDH11, CFL1, CHPF, CLEC2B, CMTM3, CNN2, COL10A1, COL11A1, COL12A1, COL1A1, COL1A2, COL3A1, COL5A1, COL5A2, COL6A2, COL6A3, COL8A1, COMP, COXFA4, CST1, CTHRC1, CTNNB1, CTSB, CTSK, CXCL14, DCN, DIO2, DMKN, DNAJB1, EDIL3, EMILIN1, EPYC, FAP, FBXO32, FN1, FNDC1, GAS1, GJA1, GJB2, GREM1, HCFC1R1, HOPX, HSPA1A, HSPA1B, HSPA6, HSPG2, HTRA1, ID2, IFI27, IFI6, IGFBP3, IGFBP5, IGFL2, IL32, INHBA, ISG15, ISLR, ITGA11, ITGB1, ITGB5, ITGBL1, KIAA1217, LAMP5, LGALS1, LOXL1, LOXL2, LUM, MARCKS, MATN3, MDK, MFAP2, MIF, MMP11, MMP14, MMP2, MORF4L1, MRC2, MT-ND4L, MXRA5, MXRA8, MYL12A, NBL1, NICOL1, NREP, NTM, NUAK1, NUPR1, P4HA1, PALLD, PAM, PCDH7, PDGFC, PDLIM2, PDLIM3, PDLIM5, PDLIM7, PGK1, PLAT, PLAU, PLAUR, PLPP4, POSTN, PPIC, PRRX1, PRSS23, PTK7, PTTG1IP, RAB31, RAI14, RARRES2, RGS16, RGS2, RIN2, RRBP1, RUNX1, RUNX2, S100A11, S100A16, SAT1, SDC1, SEC61G, SERPINH1, SFRP2, SLC16A3, SLC44A1, SOX4, SPARC, SPATS2L, SPHK1, SPON2, SSPN, SUGCT, SULF1, TAGLN, TCEAL9, THBS2, THY1, TIMP2, TIMP3, TMED2, TMEM158, TMEM258, TMEM45A, TMSB10, TNFAIP6, TNFRSF12A, TPM1, TPM2, TPM4, TTC3, TUBA1A, TUBB, VCAN, VGLL4
Column: 41421_2021_271_MOESM19_ESM.xlsx-Table_S6-4-Marker_genes_of_subclusters_3_of_CAF
Caption: divided into four subclusters (C0, C3, C4, and C5) (Fig. 2a, b; Supplementary Table **S6**)  Table S6

Genes (568): ABI3BP, ACAA2, ACKR4, ACP1, ACTG1, ADAM12, ADAMTS2, ADH1C, AGTRAP, AKR1A1, AKR7A2, ALDH1A3, ALG3, ALPL, ANGPTL4, ANXA2, AP1S1, AP2M1, AP2S1, APRT, ARF4, ARL1, ARL2BP, ARPC3, ASS1, ATOX1, ATP5F1A, ATP5F1B, ATP5MC1, ATP5MC3, ATP5PB, AURKAIP1, BASP1, BCAT1, BIN1, BIRC5, BLOC1S2, BMP1, BNIP3, C11orf24, C1QBP, C1QTNF3, C1orf122, CALM3, CALR, CALU, CBR1, CCDC34, CCDC80, CCL11, CCNB1, CCT3, CCT5, CCT7, CD248, CD320, CD63, CD99, CDC20, CDC26, CDC37, CDK4, CDKN3, CENPN, CENPW, CERCAM, CFD, CFL1, CHCHD1, CHCHD2, CHID1, CHPF, CIB1, CILP, CKAP4, CKS2, CLEC11A, CLPP, CNPY2, COL1A1, COL1A2, COL3A1, COL5A1, COMP, COPB2, COPE, COPS9, COPZ1, COPZ2, COTL1, COX5A, CPXM1, CRABP2, CREB3L1, CRELD2, CTHRC1, CXCL12, CYB561, CYP1B1, DAD1, DCN, DCTPP1, DCUN1D5, DDOST, DERL1, DHRS3, DNAJC1, DPT, DPYSL3, DTYMK, DYNLL1, EBNA1BP2, EBPL, ECHS1, ECM1, EEF1A1, EEF1B2, EFEMP1, EFEMP2, EIF3F, EIF3I, EIF3M, EIF4E2, EIF4EBP1, EIF5A, ELN, EMP3, ENG, ENO1, ERGIC3, ERI3, ERLEC1, ETFB, F3, FAM114A1, FAM174C, FAM229B, FBLN2, FBN1, FGF7, FIBP, FKBP10, FKBP11, FKBP14, FKBP7, FSCN1, FSTL1, FTL, FXYD5, G0S2, G6PC3, GALNT2, GAPDH, GAS1, GDI2, GFPT2, GFUS, GGCT, GGH, GLIPR2, GLRX, GLRX3, GLT8D1, GMPPA, GOLM1, GOPC, GPC6, GPX7, GPX8, GSTO1, GSTP1, GTF2H5, GTF3A, GTF3C6, GUK1, H2AZ1, H4C3, HDLBP, HILPDA, HLA-DRA, HLA-DRB1, HM13, HMGN1, HMGN2, HNRNPC, HSD17B10, HSP90B1, HSPA5, HSPA8, HSPD1, HSPE1, HTRA3, IDH2, IER3, IFI27L2, IFT20, IGF1, IGFBP4, IGFBP6, IKBIP, ILF2, IMP4, ISLR, ISOC2, ITGAE, ITM2A, JOSD2, JPT1, JTB, KDELR1, KDELR2, KDELR3, KPNA2, KRT10, LAMTOR2, LDHA, LDHB, LGALS1, LGMN, LMAN1, LMAN2, LMCD1, LOX, LOXL1, LRRC59, LSM1, LSM4, LSM7, LSP1, LUM, LXN, LY6E, MAGED1, MANF, MCTS1, MCUB, MDFI, MDH2, MED8, MEDAG, MESD, MFAP2, MFAP5, MGST1, MLEC, MLF2, MMP23B, MORF4L2, MPC2, MPG, MRPL12, MRPL17, MRPL20, MRPL3, MRPL37, MRPL51, MRPL55, MRPS12, MRPS15, MRPS16, MRPS34, MRPS7, MSRB2, MT1E, MT1X, MTCH1, MTCH2, MXD4, MYDGF, MZT2B, NAA10, NAGK, NANS, NDUFA10, NDUFAB1, NDUFAF2, NDUFAF8, NDUFB11, NDUFS6, NDUFS8, NFYB, NHP2, NME1, NME4, NNMT, NOP10, NPM1, NPM3, NRBF2, NUCB2, NUDT1, NUDT5, OAF, OAT, OAZ1, ODC1, OGN, OLFML3, OST4, OSTC, P3H1, P3H3, P3H4, P4HA2, P4HB, PAICS, PCLAF, PCNA, PCOLCE, PCOLCE2, PDGFRA, PDGFRL, PDIA3, PDIA4, PDIA5, PDIA6, PDLIM2, PDLIM4, PDPN, PDXK, PDZD11, PFN1, PGAM1, PGK1, PGLS, PGM1, PGM3, PHB1, PHB2, PHGDH, PI16, PIM1, PKM, PLA2G2A, PLAT, PLAU, PLAUR, PLIN2, PLIN3, PLOD1, PLOD2, PLPP1, POLR2E, POLR2H, POLR2L, POMP, PPA1, PPIA, PPIB, PPIC, PPIF, PPP1CA, PPP1R14B, PRADC1, PRAF2, PRDX1, PRDX2, PRDX4, PRDX5, PRDX6, PRELID1, PRG4, PROCR, PRRX2, PRSS23, PSMA4, PSMA5, PSMA7, PSMB1, PSMB2, PSMB3, PSMB5, PSMD7, PSMD8, PTGIS, PTGS1, PTP4A2, PTTG1, PTX3, PYCR1, RAB13, RAB32, RABAC1, RAN, RANBP1, RARRES1, RARRES2, RARS1, RBM3, RCN1, RCN3, RER1, REXO2, RGS10, RGS3, RNH1, RPA3, RPL10A, RPL13, RPL13A, RPL18A, RPL22L1, RPL23, RPL27, RPL27A, RPL28, RPL4, RPL41, RPL7A, RPL8, RPLP0, RPLP1, RPLP2, RPN1, RPN2, RPS11, RPS12, RPS18, RPS19BP1, RPS2, RPS23, RPS3, RPS3A, RPS4Y1, RPS5, RPS7, RPSA, RRBP1, RRM2, RTN4, RTRAF, RUVBL2, S100A10, S100A11, S100A13, S100A16, SAR1A, SCG2, SCRG1, SDF2L1, SDF4, SEC11A, SEC13, SEC61A1, SEC61B, SEC61G, SELENOM, SEMA3C, SERF2, SERP1, SERPINE2, SERPINH1, SF3B5, SFRP2, SFRP4, SGK1, SH3BGRL3, SH3GLB1, SH3PXD2A, SHMT2, SIL1, SKIC8, SLC12A8, SLC25A3, SLC25A39, SLC25A5, SLC38A5, SLC39A7, SLPI, SMYD3, SNF8, SNRNP25, SNRPA1, SNRPD1, SNRPF, SNU13, SNX17, SPARC, SPON2, SRA1, SRM, SRP72, SRPRB, SRPX, SRPX2, SRSF9, SSBP1, SSR1, SSR2, SSR3, SSR4, STEAP1, STMN1, STMP1, STOML2, STRAP, SURF4, SWI5, TAF10, TAF12, TALDO1, TFG, TGFBI, THBS3, THY1, TIMM13, TIMM17A, TIMM8B, TIMP1, TK1, TMED10, TMED3, TMED9, TMEM100, TMEM167A, TMEM176A, TMEM176B, TMEM208, TMEM45A, TMSB10, TNC, TNXB, TP53I3, TPI1, TPM3, TPT1, TRAPPC1, TSPAN2, TSPO, TTC3, TUBA1B, TUBA1C, TUBB, TUBB4B, TUBB6, TUFM, TWF2, TXN, TXN2, TXNDC12, TXNDC17, TXNL4A, TYMS, UAP1, UBA52, UBB, UBE2C, UBE2L3, UBE2L6, UBE2S, UCHL1, UCHL3, UGDH, UQCC2, UQCR10, UQCRFS1, UQCRH, UROS, VDAC1, VKORC1, YBX1, YIF1A, YIF1B, YIPF2, YIPF3, YIPF5, ZNF593, ZNHIT1
Column: 41421_2021_271_MOESM19_ESM.xlsx-Table_S6-5-Marker_genes_of_subclusters_4_of_CAF
Caption: divided into four subclusters (C0, C3, C4, and C5) (Fig. 2a, b; Supplementary Table **S6**)  Table S6

Genes (35): ANXA2, C19orf33, CD74, CLU, CRYAB, FTH1, FTL, GPM6B, HLA-DRA, HLA-DRB1, KRT17, KRT19, KRT7, KRT8, LGI4, MIA, MT-ATP6, MT-CO2, MT-ND2, MT-ND3, MT-ND4L, MYOT, NPC2, PPDPF, RCAN1, RPL35A, RPL36, RPS29, S100A10, S100A11, S100A6, S100B, SCN7A, SEMA3B, TMSB10
Column: 41421_2021_271_MOESM19_ESM.xlsx-Table_S6-6-Marker_genes_of_subclusters_5_of_CAF
Caption: divided into four subclusters (C0, C3, C4, and C5) (Fig. 2a, b; Supplementary Table **S6**)  Table S6

Genes (70): EEF1A1, EEF1B2, EIF3E, IL7R, JUNB, LDHB, LTB, NFKBIA, NOP53, PABPC1, RACK1, RPL10, RPL10A, RPL11, RPL12, RPL13, RPL13A, RPL14, RPL18, RPL18A, RPL19, RPL21, RPL22, RPL23A, RPL26, RPL27, RPL28, RPL29, RPL3, RPL30, RPL31, RPL32, RPL34, RPL35A, RPL36, RPL37, RPL39, RPL4, RPL41, RPL5, RPL6, RPL7, RPL8, RPL9, RPLP0, RPLP1, RPLP2, RPS12, RPS13, RPS14, RPS15A, RPS16, RPS18, RPS19, RPS2, RPS20, RPS23, RPS25, RPS27, RPS27A, RPS28, RPS3, RPS3A, RPS4X, RPS5, RPS6, RPS8, RPS9, RPSA, TPT1
Column: 41421_2021_271_MOESM25_ESM.xlsx-Table_S12-1-Marker_genes_of_sub_T_cells_cluster_0_CD4_memory_T
Caption: in dense-type PDAC (P = 0.034) (Fig. 3h, i; Supplementary Fig. S8 and Tables **S12**)  Table S12

Genes (23): ACTB, CCL3, CCL4, CCL4L2, CCL5, CD74, CD8A, CD8B, CMC1, COTL1, CST7, DUSP2, GZMA, GZMH, GZMK, HCST, HLA-DPA1, HLA-DPB1, HLA-DRA, HLA-DRB1, IFNG, NKG7, PFN1
Column: 41421_2021_271_MOESM25_ESM.xlsx-Table_S12-2-Marker_genes_of_sub_T_cells_cluster_1_actived_CD8_T
Caption: in dense-type PDAC (P = 0.034) (Fig. 3h, i; Supplementary Fig. S8 and Tables **S12**)  Table S12

Genes (15): CCL4, CCL4L2, CCL5, DNAJB1, GZMK, MT-ATP6, MT-CO1, MT-CO2, MT-CO3, MT-CYB, MT-ND1, MT-ND2, MT-ND3, MT-ND4, MT-ND5
Column: 41421_2021_271_MOESM25_ESM.xlsx-Table_S12-3-Marker_genes_of_sub_T_cells_cluster_2_actived_CD8_T
Caption: in dense-type PDAC (P = 0.034) (Fig. 3h, i; Supplementary Fig. S8 and Tables **S12**)  Table S12

Genes (42): ACTB, ACTG1, ARPC2, C1orf56, CCL3, CCL4, CCL5, CD247, CD7, CDC42SE1, CFL1, CLIC3, CMC1, CST7, CTSW, CYBA, FCER1G, FCGR3A, FGFBP2, GNLY, GZMA, GZMB, GZMH, HCST, HLA-C, HOPX, IFITM1, IFITM2, INS, ITGB2, KLRB1, KLRD1, KLRF1, MYL12A, NKG7, PFN1, PLAC8, PRF1, RAP1B, SPON2, TYROBP, XCL2
Column: 41421_2021_271_MOESM25_ESM.xlsx-Table_S12-5-Marker_genes_of_sub_T_cells_cluster_4_NK_cells
Caption: in dense-type PDAC (P = 0.034) (Fig. 3h, i; Supplementary Fig. S8 and Tables **S12**)  Table S12

Genes (9): FTH1, MT-ATP6, MT-CO2, MT-CO3, MT-CYB, MT-ND1, MT-ND2, MT-ND3, MT-ND4
Column: 41421_2021_271_MOESM25_ESM.xlsx-Table_S12-6-Marker_genes_of_sub_T_cells_cluster_cluster_5_CD4_effector_T
Caption: in dense-type PDAC (P = 0.034) (Fig. 3h, i; Supplementary Fig. S8 and Tables **S12**)  Table S12

Genes (15): HSP90AA1, HSPA1A, HSPA1B, JUN, MT-ATP6, MT-CO1, MT-CO2, MT-CO3, MT-CYB, MT-ND1, MT-ND2, MT-ND3, MT-ND4, MT-ND5, PPY
Column: 41421_2021_271_MOESM25_ESM.xlsx-Table_S12-7-Marker_genes_of_sub_T_cells_cluster_cluster_cluster_6_CD4_effector_T
Caption: in dense-type PDAC (P = 0.034) (Fig. 3h, i; Supplementary Fig. S8 and Tables **S12**)  Table S12

Genes (80): ACTB, ACTG1, ARID5B, ARPC1B, BATF, BIRC3, CALM3, CARD16, CD27, CD74, CORO1B, COX17, COX8A, CREM, CTLA4, CTSC, DNAJB1, DNPH1, DUSP4, ENO1, GAPDH, GLRX, H2AZ1, H3-3A, H4C3, HLA-A, HLA-DRA, HLA-DRB1, HMGB1, HMGB2, HMGN2, HSP90AA1, HSP90AB1, HSPA1A, HSPA1B, HSPA8, HSPB1, ICA1, IFI6, IL2RA, IL32, ISG15, JPT1, JUN, LAIR2, LDHA, LGALS1, LTB, MYL6, NCOR2, NFKBIA, OAZ1, PCLAF, PFN1, PKM, PMAIP1, PMCH, PTTG1, RAN, RGS1, RPS27L, S100A4, SAT1, SOD1, SPOCK2, STMN1, SUB1, SUMO2, TIGIT, TMSB10, TNFRSF18, TNFRSF4, TPI1, TUBA1B, TUBB, TYMP, UBC, UBE2C, UCP2, UGP2
Column: 41421_2021_271_MOESM25_ESM.xlsx-Table_S12-8-Marker_genes_of_sub_T_cells_cluster_cluster_cluster_7_Treg
Caption: in dense-type PDAC (P = 0.034) (Fig. 3h, i; Supplementary Fig. S8 and Tables **S12**)  Table S12

Genes (44): BTG1, BTG2, CREM, CXCR4, DNAJA1, DNAJB1, DNAJB6, DUSP1, DUSP2, EIF1, FOS, FOSB, FTH1, H3-3B, HSP90AA1, HSP90AB1, HSPA1A, HSPA1B, HSPA6, HSPA8, HSPB1, HSPD1, HSPE1, HSPH1, JUN, JUNB, MT-ND3, MT1E, MT1F, MT1G, MT1X, MT2A, NFKBIA, PPP1R15A, PRSS2, PTMA, RGCC, TNFAIP3, TSC22D3, UBB, UBC, YPEL5, ZFAND2A, ZFP36
Column: 41421_2021_271_MOESM25_ESM.xlsx-Table_S12-9-Marker_genes_of_sub_T_cells_cluster_cluster_cluster_8_ILC2
Caption: in dense-type PDAC (P = 0.034) (Fig. 3h, i; Supplementary Fig. S8 and Tables **S12**)  Table S12

Genes (74): ALOX5AP, ANXA1, AREG, ASAH1, BHLHE40, CAPG, CD63, CD69, CD83, CD9, CLU, COXFA4, CPA3, CPM, CST3, CTSD, CTSG, EGR1, FCER1G, FOS, FOSB, FOXP1, FTH1, FTL, GADD45B, GATA2, GLUL, H3-3B, HPGD, HPGDS, HSP90AB1, HSPA1A, HSPA1B, ID2, IL33R, JUN, KIT, LAPTM4A, LMNA, LMO4, LTC4S, MS4A2, MT-ATP6, MT-CO2, MT-ND2, MT-ND3, MT-ND4, MT-ND4L, NFKBIA, NPC2, NSMCE1, PLIN2, PPP1R15A, PTMA, RGS1, RGS13, RGS2, RHEX, S100A6, SAMSN1, SAT1, SDCBP, SELENOK, SLC18A2, SLC26A2, SQSTM1, SRGN, TMEM176B, TPSAB1, TPSB2, TSC22D1, TYROBP, VIM, VWA5A
Column: 41421_2021_271_MOESM25_ESM.xlsx-Table_S12-10-Marker_genes_of_sub_T_cells_cluster_cluster_cluster_cluster_9_mast_cell
Caption: in dense-type PDAC (P = 0.034) (Fig. 3h, i; Supplementary Fig. S8 and Tables **S12**)  Table S12

Paper: PMC8149399 (part 3 of 3)
